Gene lists read by software from the paper's tables and supplementary files (Rummagene). Names were converted to human gene symbols, whatever the organism studied; row order is not kept.

Genes (6): GRK1, GRK3, GRK5, GRK6, GRK4, GRK2
Column: v1.xml-Table_1-GRK

Paper: PMC5730335
